Paper: PMC4261061
Gene lists read by software from the paper's tables and supplementary files (Rummagene). Names were converted to human gene symbols, whatever the organism studied; row order is not kept.

Column: nihms587910.nxml--AEE788_Median_2_STDEV
Caption: all ORFs in the AEE788 screen, and 20 did so in the shRNA screen (**Table 1**)  ORF screen identifies mediators of resistance to anti-HER2 treatment. Listed are ORFs that scored ≥ 1.5 standard deviations above the median of all ORFs for their ability to confer resistance to the anti-HER2 tyrosine kinase inhibitor AEE788 or an shRNA targeting HER2. ORFs that are listed in bold scored greater than two standard deviations above the median in one screen and at least greater than 1.5 standard deviations above the median in the other screenGeneHRASV12STYK1MEKDDMAP2K6PIM2PIM1DDR1KRASV12PRKACACRKLLYNJAK2ABL2AKT3AKT1ABL1MAP3K15PTK2BFERAK1HIPK4YES1CDKL4SNX16KHKLYK5ROR2TSSK6NME3RPS6KA6NRBP
Genes (18): AKT1 AKT3 BLK CRKL DAPK3 DYRK1B ERBB3 FGR HIPK1 LIMK2 MAP2K6 NEK5 NLK PIM1 PIM2 PRKACA PRPS2 TNK1

Column: nihms587910.nxml--Unnamed_2
Genes (28): ABL1 ABL2 AK1 AKT1 AKT3 CDKL4 CRKL DDR1 FER HIPK4 JAK2 KHK LYN MAP2K6 MAP3K15 NME3 NRBP1 PIM1 PIM2 PRKACA PTK2B ROR2 RPS6KA6 SNX16 STRADA STYK1 TSSK6 YES1
